Paper: PMC11128561 (part 2 of 2)
Source: Rummagene, which extracts columns of genes from supplementary tables. Genes are given as human symbols even where the study used another organism, and not in the table's order.

Column: Table_6.xlsx-f_IPA_USRs_6dpi-Upstream_Regulator
Genes (731): ABCA1, ABCG1, ABL1, ACE2, ACOX1, ACVR1C, ADAM17, ADAP1, ADCYAP1, ADORA2B, AGER, AGT, AGTR1, AHR, AIP, AKT1, ALB, ALOX15, AMH, ANGPT2, ANLN, ANXA1, ANXA2, ANXA7, APC, APEX1, APOA1, APOE, APP, ARHGAP21, ARID3A, ARNT, ARNT2, ARRB2, ATF2, ATF3, ATF4, ATP8A2, AVP, AZGP1, BACH2, BAG1, BAHCC1, BAK1, BAP1, BAX, BCL11B, BCL2, BCL2L1, BCL2L11, BCL3, BCL6, BDNF, BHLHE40, BMP10, BMP2, BMP4, BNIP3L, BRCA1, BRD2, BRD4, BSG, BTG2, C3, CAMK4, CASP1, CASP3, CASR, CASZ1, CAT, CBL, CCL11, CCL2, CCL22, CCL5, CCN1, CCR2, CCR5, CD14, CD200R1, CD274, CD28, CD3E, CD40, CD40LG, CD44, CDK19, CDK5, CDK8, CDK9, CDKN1A, CDKN1B, CDKN2A, CEBPA, CEBPB, CEBPD, CEBPE, CGA, CGAS, CHD1, CHD4, CHEK1, CHUK, CIRBP, CISH, CITED2, CLEC10A, CLEC4G, CLEC7A, CLIC4, CLU, CNTF, COL18A1, COP1, COPS5, CREB1, CREBBP, CREM, CSF1, CSF1R, CSF2, CSF3, CST5, CTCF, CTNNB1, CTSG, CUX1, CXCL12, CXCL2, CXCL8, CXCR2, CXCR3, CYBB, DCN, DDB1, DGCR8, DICER1, DKK1, DLK1, DLL1, DLL4, DNMT1, DNMT3A, DNMT3B, DPP4, DSCAM, DSCAML1, E2F1, EGF, EGFR, EGLN1, EGR1, EGR2, EGR3, EHF, EHMT1, EIF2AK2, EIF2AK3, EIF3E, EIF4E, ELANE, ELAVL1, ELF4, ELK1, EP300, EPAS1, EPHA2, EPO, ERBB2, ERBB3, ERBB4, ERG, ESR1, ESR2, ETS1, ETS2, ETV7, EZH2, EZR, F2, F2R, F2RL1, F3, F7, FADD, FAS, FASN, FBXO32, FBXW7, FCER1G, FCGR2A, FGF1, FGF2, FGFR4, FKBP5, FLT1, FLT3LG, FN1, FOS, FOXC2, FOXL2, FOXM1, FOXO1, FOXO3, FOXO4, FOXP3, FTO, GAS6, GATA1, GATA2, GATA3, GATA4, GCG, GDF2, GDNF, GFI1, GFI1B, GHRL, GIP, GLI1, GLI2, GLI3, GNA11, GNAQ, GNAS, GPER1, GPNMB, GPR174, GPS2, GREM1, GRIN1, GSK3B, H1-2, H1-6, HAVCR1, HBB, HBEGF, HDAC1, HDAC2, HDAC4, HDAC5, HDAC6, HFE, HGF, HIF1A, HIPK2, HMG20A, HMGA1, HMGB1, HMOX1, HNF4A, HOXA10, HOXA11, HOXA5, HRAS, HSD11B1, HSD17B4, HSF1, HSP90AA1, HSPA5, HSPB1, HSPG2, HTT, HYAL1, ICAM1, ID1, ID2, ID3, IFI16, IFIH1, IFITM3, IFNB1, IFNE, IFNG, IGF1, IGF2, IGFBP2, IGFBP3, IGFBP7, IKBKB, IKBKE, IKZF1, IKZF3, IL10, IL11RA, IL13, IL15, IL17A, IL17F, IL18, IL1A, IL1B, IL1R1, IL1RN, IL2, IL21, IL22, IL25, IL27, IL3, IL32, IL33, IL36A, IL4, IL5, IL6, IL6R, IL7, IL9, ING1, INHA, INHBA, INS, INSIG1, INSR, IPMK, IRF1, IRF2, IRF4, IRF5, IRF8, IRS1, IRS2, ITGAM, ITGAV, ITGB1, ITGB2, ITK, ITPR2, JAG1, JAG2, JAK1, JAK2, JUN, KAT2A, KAT2B, KAT5, KCNJ2, KDM1A, KITLG, KL, KLF11, KLF13, KLF2, KLF3, KLF4, KLF5, KLF6, KMT2A, KRAS, KRT17, LAS1L, LCN2, LDB1, LEF1, LEP, LEPR, LGALS1, LGALS3, LGR4, LGR5, LIF, LIN28A, LIN28B, LIPE, LMO2, LPIN1, LRBA, LRP1, LRP6, LTB4R, LTF, MALT1, MAOA, MAP2K1, MAP2K4, MAP2K5, MAP2K7, MAP3K14, MAP3K7, MAP3K8, MAPK1, MAPK14, MAPK3, MAPK7, MAPK8, MAPK9, MARK2, MAX, MDM2, MECP2, MED1, MED13, MEF2A, MEF2C, MEN1, MET, METTL3, MMP1, MMP14, MMP2, MMP3, MNT, MOG, MRTFA, MRTFB, MST1R, MTDH, MTOR, MYB, MYC, MYCN, MYD88, MYO6, MYOCD, MYRF, N4BP1, NANOG, NBEAL2, NCOA1, NCOA2, NCOA5, NCR2, NFATC1, NFATC2, NFE2L2, NFIC, NFIL3, NFKB1, NFKB2, NFKBIA, NFKBIB, NGF, NHERF1, NKX2-3, NLRP12, NME1, NOD2, NODAL, NOS2, NOTCH1, NOTCH2, NOTCH3, NPC2, NPM1, NPY, NR1H2, NR1H3, NR1H4, NR1I2, NR3C1, NR3C2, NR4A1, NR4A2, NRAS, NRG1, NTRK1, NUCLEOLIN, NUMB, NUMBL, NUPR1, OGA, OGT, OLFM4, ORAI1, OSM, OXT, PADI2, PAF1, PAK1, PANX1, PARP1, PAX5, PCDH11Y, PDGFB, PDPK1, PDX1, PELP1, PF4, PFKFB3, PGR, PHACTR1, PHB1, PIK3R1, PIM1, PIN1, PIWIL4, PKD1, PKM, PLA2G10, PLA2G6, PLG, PNO1, POLR2M, POMC, POU2AF1, POU2F2, POU5F1, PPARD, PPARG, PPARGC1A, PPIF, PPP2CA, PPP3CA, PPP5C, PPRC1, PRDM1, PRKAA1, PRKAA2, PRKACA, PRKCA, PRKCB, PRKCD, PRKCE, PRKCQ, PRKD1, PRKN, PRL, PRNP, PROC, PSEN1, PSMB11, PTAFR, PTEN, PTGER4, PTGES, PTGIS, PTGS1, PTGS2, PTH, PTHLH, PTK2, PTP4A1, PTPN1, PTPN6, PTPRC, PTPRJ, PTX3, PUM1, PXDN, PYCARD, QKI, RAC1, RACK1, RAF1, RARA, RASSF1, RASSF5, RB1, RBL1, RBPJ, REL, RELA, RELB, RET, RETN, RETNLB, RHOA, RIPK1, RIPK2, RND3, RNF138, RNF187, RNF2, RNF20, RNF31, RNF5, RORA, RORC, RPSA, RRAS2, RUNX1, RUNX2, RUVBL1, S100A8, S100A9, S1PR4, SAA1, SAMSN1, SAT1, SATB1, SCARB1, SCD, SELP, SELPLG, SERPINA1, SERPINE1, SERPINF1, SETD2, SFTPA1, SHC1, SHH, SIM1, SIN3A, SIRPA, SIRT1, SLC13A1, SLC2A1, SMAD1, SMAD3, SMAD4, SMAD7, SMARCA4, SMARCA5, SNCA, SOCS1, SOCS6, SOD2, SOX2, SOX9, SP1, SP110, SP3, SPHK1, SPHK2, SPI1, SPIB, SPP1, SPRY2, SQSTM1, SRC, SREBF1, SREBF2, SRF, SSTR2, STAT1, STAT3, STAT4, STAT5A, STAT5B, STAT6, STAU1, STEAP3, STIM1, STK11, SYK, SYVN1, TAB1, TAC1, TAF4, TAFAZZIN, TAL1, TANK, TBK1, TBX2, TBX21, TCF12, TCF3, TCF4, TCF7L1, TCF7L2, TEAD1, TEAD3, TEAD4, TERT, TFAP2A, TFEB, TGFA, TGFB1, TGFB1I1, TGFB2, TGFBR1, TGFBR2, TGM2, THPO, TIA1, TICAM1, TIRAP, TLR2, TLR3, TLR4, TLR5, TLR7, TLR9, TNF, TNFRSF18, TNFRSF1A, TNFRSF1B, TNFRSF8, TNFSF11, TNFSF12, TNFSF13B, TNFSF14, TOB1, TOX, TP53, TP63, TP73, TRAF3IP2, TRAPPC1, TREM1, TREM2, TRIM28, TRPV4, TSC22D3, TUG1, TWIST2, TXNIP, UPF2, USF1, USP19, USP36, USP7, VCAN, VDR, VEGFA, VHL, VIP, VIPR1, VTN, WBP2, WNT1, WNT3A, WNT5A, WT1, WTAP, WWTR1, XBP1, XIAP, YAP1, YBX1, YTHDF1, YY1, ZBTB10, ZBTB16, ZBTB20, ZC3H12A, ZEB2, ZFP36, ZMPSTE24, ZNF281

Column: Table_6.xlsx-f_IPA_USRs_6dpi-Upstream_Regulator_1
Genes (54): CCL11, CCL2, CCL22, CCL5, CD40LG, CNTF, CSF1, CSF2, CSF3, CXCL12, CXCL2, CXCL8, EPO, FLT3LG, IFNB1, IFNE, IFNG, IL10, IL13, IL15, IL17A, IL17F, IL18, IL1A, IL1B, IL1RN, IL2, IL21, IL22, IL25, IL27, IL3, IL32, IL33, IL36A, IL4, IL5, IL6, IL7, IL9, LIF, OSM, PF4, PRL, SPP1, THPO, TNF, TNFSF11, TNFSF12, TNFSF13B, TNFSF14, WNT1, WNT3A, WNT5A

Column: Table_7.xlsx-f_IPA_USRs_2dpi-Upstream_Regulator
Genes (798): ABCA1, ABCB4, ABL1, ACKR2, ACTL6A, ACVR1C, ADAM17, ADAR, ADCYAP1, AGER, AGT, AHR, AIP, AIRE, AKT1, ALB, ALDH1A2, ALOX15, ANGPT2, ANXA2, ANXA7, APC, APEX1, APOA1, APOE, APP, AR, AREG, ARHGAP21, ARID1A, ARID2, ARID3A, ARNT, ARNT2, ASAH1, ATF4, ATG5, ATG7, ATIC, ATP8A2, AURKA, AZGP1, BACH2, BAG1, BAHCC1, BAK1, BAP1, BAX, BCL2, BCL2L1, BCL6, BDNF, BHLHE40, BMP10, BMP2, BMP4, BMP6, BMP7, BNIP3L, BRCA1, BRD2, BRD4, BTK, BTNL2, BTRC, CALCA, CAMP, CARM1, CASR, CASZ1, CAT, CBFB, CCL11, CCL20, CCL5, CCN1, CCN2, CCND1, CD14, CD200R1, CD274, CD276, CD28, CD36, CD38, CD40, CD40LG, CD44, CD5, CDH1, CDK1, CDK19, CDK5, CDK5R1, CDKN1A, CDKN2A, CEBPA, CEBPB, CEBPD, CEBPE, CFTR, CGA, CGAS, CHADL, CHD4, CHD8, CHUK, CIP2A, CIRBP, CISH, CITED2, CLEC10A, CLEC12A, CLEC4A, CLOCK, CLU, CLUH, CNR1, CNTF, COL18A1, COLQ, COP1, COPS5, CPT1B, CREB1, CREBBP, CREM, CRTC1, CSF1, CSF2, CSF3, CTNNB1, CTSG, CTSK, CX3CL1, CXCL12, CYBB, CYP19A1, DACH1, DCAF1, DDB1, DDX25, DGCR8, DHCR24, DICER1, DKK1, DLK1, DLL1, DLL4, DNASE2, DNMT3A, DNMT3B, DOCK8, DSCAM, DSCAML1, DUSP1, DUSP11, E2F1, EBF1, EBI3, ECSIT, EDN1, EGF, EGFR, EGLN1, EGR1, EGR2, EGR3, EHF, EIF2AK2, EIF2AK3, EIF4E, EIF4EBP1, EIF4EBP2, ELAVL1, ELK1, EP300, EPAS1, EPCAM, EPHA2, EPHB4, EPO, EPOR, ERBB2, ERBB3, ERBB4, ERF, ERG, ERN1, ESR1, ESR2, ETS2, ETV3, ETV5, ETV6, ETV7, EXO1, EZH2, EZR, F2, F2R, F2RL1, F7, FABP5, FADD, FAS, FBN1, FBXW7, FCER1G, FCGR2A, FFAR3, FGF1, FGF10, FGF2, FGF9, FGFR1, FGFR2, FGFR3, FGFR4, FKBP10, FN1, FOS, FOSL1, FOXA1, FOXA2, FOXC1, FOXL2, FOXM1, FOXO1, FOXO3, FOXP1, FYN, FZD9, GAPDH, GAS6, GATA1, GATA2, GATA3, GATA4, GCG, GDF11, GDF15, GDF2, GFI1, GFI1B, GIP, GLI1, GLI2, GLI3, GMNN, GNA11, GNAQ, GNAS, GPER1, GPR15LG, GPR174, GPS2, GPX1, GRN, GSK3B, GSTO1, H1-6, HAVCR1, HBEGF, HDAC1, HDAC2, HDAC4, HDAC5, HFE, HGF, HIF1A, HIPK2, HMG20A, HMGA1, HMGXB4, HMOX1, HNRNPU, HOXA10, HOXA5, HRAS, HRG, HSD11B1, HSPA9, HSPG2, ICAM1, ID1, ID2, ID3, IFI16, IFIH1, IFITM3, IFNA10, IFNA14, IFNA16, IFNA17, IFNA2, IFNA21, IFNA4, IFNA5, IFNA6, IFNA7, IFNA8, IFNAR1, IFNAR2, IFNB1, IFNE, IFNG, IFNGR1, IFNK, IFNL1, IFNL3, IFNL4, IGF1, IGF2, IGFBP2, IGFBP3, IGFBP5, IGFBP7, IKBKB, IKBKE, IKBKG, IKZF1, IKZF2, IKZF3, IL10, IL10RA, IL11, IL12A, IL12B, IL13, IL15, IL17A, IL18, IL1A, IL1B, IL1RN, IL2, IL21, IL21R, IL22, IL24, IL27, IL27RA, IL2RG, IL3, IL32, IL33, IL4, IL5, IL6, IL6R, IL6ST, IL7, ILF3, IMMT, INHA, INHBA, INS, INSR, IPMK, IRF1, IRF2, IRF2BP2, IRF3, IRF4, IRF5, IRF7, IRF8, IRF9, IRGM, ISG15, ITGAV, ITGB1, ITGB2, ITK, ITPR2, JAG1, JAK1, JAK2, JUN, JUNB, KAT2B, KAT5, KDM1A, KDM5B, KDR, KITLG, KL, KLF2, KLF4, KLF5, KLF6, KLF7, KMT2A, KMT2D, KRAS, LAS1L, LATS1, LATS2, LDB1, LEF1, LEP, LEPR, LGALS1, LGALS3, LGR4, LGR5, LIF, LIN28A, LMO2, LMX1B, LPIN1, LRP6, LYN, MAP2K1, MAP2K3, MAP2K4, MAP2K6, MAP3K1, MAP3K7, MAP3K8, MAPK1, MAPK14, MAPK3, MAPK7, MAPK8, MAPK9, MAPKAP1, MAPT, MAVS, MAX, MDM2, MECOM, MECP2, MED1, MEF2A, MEF2C, MEN1, MERTK, MET, METTL3, MGAT3, MIF, MKNK1, MLX, MMP1, MMP14, MMP2, MMP3, MMP9, MRGPRX3, MRTFA, MRTFB, MSC, MSI2, MST1, MTA1, MUC1, MYB, MYC, MYD88, MYO6, NCOA2, NCOA3, NCOA5, NCOR1, NCR2, NCSTN, NDRG1, NELFB, NF2, NFAT5, NFATC1, NFATC2, NFE2L2, NFIC, NFKB1, NFKB2, NFKBIA, NGF, NGLY1, NKX2-3, NLRP12, NLRP3, NLRX1, NME1, NOG, NONO, NOS2, NOS3, NOTCH1, NOTCH3, NOTCH4, NOX4, NPC2, NPM1, NPY, NQO1, NR1H2, NR1H3, NR1H4, NR1I3, NR3C1, NR3C2, NR4A1, NR5A2, NRAS, NRG1, NTRK1, NUMB, NUPR1, OGA, OGT, OSM, OSMR, P2RY2, PADI2, PAF1, PAK2, PARP1, PARP9, PCBP2, PCDH11Y, PCGF2, PDCD4, PDGFB, PDPK1, PDX1, PF4, PGR, PHACTR1, PIK3CA, PIK3CG, PIK3R1, PIM1, PIN1, PIWIL4, PKD1, PKM, PLA2G10, PLA2G6, PLAG1, PLAU, PLAUR, PLCG2, PML, PNN, PNO1, PNPT1, POLR2M, POSTN, POU2AF1, POU2F2, POU5F1, PPARA, PPARD, PPARG, PPARGC1A, PPP2CA, PPP3CA, PPRC1, PRDM1, PRDM16, PRKAA1, PRKAA2, PRKACA, PRKCA, PRKCB, PRKCD, PRKCE, PRKCQ, PRL, PRLR, PRNP, PROC, PSMB11, PTEN, PTGER4, PTGES, PTGS1, PTGS2, PTH, PTHLH, PTK2, PTN, PTP4A1, PTPN11, PTPN6, PTPRJ, PTTG1, PTX3, RAC1, RACK1, RAF1, RARA, RARB, RASSF1, RB1, RBL1, RBL2, RBPJ, RC3H1, REL, RELA, RELB, RETN, RETNLB, RHOA, RICTOR, RIGI, RIPK2, RNASEH2A, RNASEH2B, RNASEL, RND3, RNF187, RNF2, RNF20, RNF31, ROR1, RORA, RPSA, RPTOR, RRAS2, RUNX1, RUNX2, S100A8, S100A9, S1PR2, SAA1, SALL4, SAMSN1, SASH1, SATB1, SCD, SELP, SELPLG, SENP3, SETD2, SETDB1, SFRP1, SFTPA1, SGPL1, SHC1, SHH, SIM1, SIRT1, SKP2, SLC15A4, SMAD1, SMAD2, SMAD3, SMAD4, SMAD7, SMARCA4, SMARCA5, SMARCB1, SNAI1, SNCA, SOAT1, SOCS1, SOCS3, SOCS6, SOD2, SOX1, SOX11, SOX2, SP1, SP110, SP3, SPARC, SPHK1, SPHK2, SPI1, SPP1, SPRY2, SQSTM1, SRC, SRF, SSTR2, STAG2, STAT1, STAT2, STAT3, STAT4, STAT5A, STAT5B, STAT6, STEAP3, STIM1, STING1, STK11, STK26, SUMO2, SUMO3, SYK, SYVN1, TAB1, TAC1, TAFAZZIN, TAL1, TANK, TASL, TBK1, TCF12, TCF3, TCF4, TCF7L2, TEAD4, TERT, TET2, TFAP2C, TFRC, TGFA, TGFB1, TGFB2, TGFB3, TGFBR1, TGFBR2, TGM2, THBS2, THPO, THRA, TIA1, TICAM1, TIMP1, TIMP3, TLR2, TLR3, TLR4, TLR7, TLR9, TNF, TNFAIP3, TNFRSF1A, TNFRSF1B, TNFRSF8, TNFSF10, TNFSF11, TNFSF12, TNFSF13B, TNK1, TOB1, TOX, TP53, TP63, TP73, TPH1, TRAF2, TRAF3IP2, TREM1, TREX1, TRIM21, TRIM24, TRIM28, TRPV4, TRRAP, TSC2, TSC22D3, TSHZ3, TUG1, TWIST1, TYK2, UBA7, UBAP1, UBR5, UCHL1, UCP1, UPF1, UPF2, USP18, USP19, USP22, USP7, USP8, VCAN, VDR, VEGFA, VHL, VIP, VTN, WNT1, WNT3A, WNT5A, WT1, WWTR1, XIAP, YAP1, YBX1, ZAP70, ZBED2, ZBTB10, ZBTB16, ZC3H12A, ZEB2, ZMPSTE24, ZNF106, ZNF281

Column: Table_7.xlsx-f_IPA_USRs_2dpi-Upstream_Regulator_1
Genes (71): CCL11, CCL20, CCL5, CD40LG, CNTF, CSF1, CSF2, CSF3, CX3CL1, CXCL12, EBI3, EDN1, EPO, GPR15LG, IFNA10, IFNA14, IFNA16, IFNA17, IFNA2, IFNA21, IFNA4, IFNA5, IFNA6, IFNA7, IFNA8, IFNB1, IFNE, IFNG, IFNK, IFNL1, IFNL3, IFNL4, IL10, IL11, IL12A, IL12B, IL13, IL15, IL17A, IL18, IL1A, IL1B, IL1RN, IL2, IL21, IL22, IL24, IL27, IL3, IL32, IL33, IL4, IL5, IL6, IL7, LIF, MIF, OSM, PF4, PRL, SPP1, THPO, TIMP1, TNF, TNFSF10, TNFSF11, TNFSF12, TNFSF13B, WNT1, WNT3A, WNT5A

Column: Table_8.xlsx-2_dpi-geneName
Genes (493): AARS1, AASS, ABHD18, ABTB2, ADAMTS1, ADAMTS15, ADAMTSL2, ADAP2, ADAR, ADARB1, ADI1, ADIPOR2, ADRA1A, AEN, AFTPH, AGRN, AHR, AIFM2, ALDH5A1, ALPK1, ALPL, ANGPTL4, ANKFY1, ANKRD17, ANKRD63, APOD, APOL6, APOLD1, APPL1, AREL1, ARFGAP2, ARL5B, ART3, ATF3, ATP13A1, ATP1A1, B4GALT4, BAIAP2, BAZ1A, BCAR3, BCL2L1, BCL7B, BHLHE40, BIRC2, BLOC1S5, BMP4, BNC1, BOP1, BST2, BYSL, CALHM6, CAMSAP3, CASS4, CBX8, CCDC25, CCDC6, CCDC86, CCL2, CCL4, CCN1, CDC42EP4, CDKL2, CDKN1A, CDKN1B, CECR2, CEP70, CFB, CGN, CHERP, CHMP4B, CHST8, CISH, CLK1, CMPK2, CMTR1, CNKSR3, CREBBP, CSK, CSNK1D, CTDP1, CTPS1, CTTNBP2NL, CUL9, CYP39A1, CYTH1, DAXX, DBNL, DCDC2, DCDC2B, DCK, DCP2, DDI2, DDX21, DDX24, DDX27, DGKE, DHX58, DNAH6, DNASE1L2, DPY19L4, DPYSL2, DTX2, DTX3L, DUSP14, DUSP16, EBPL, EFNB1, EFS, EGR3, EIF2AK2, EIF4ENIF1, EIF4H, EIF6, ELL2, EP300, EPB41L4B, EPHA1, EPOR, ERCC5, ERO1B, ESYT3, ETV6, EVA1A, EVA1C, FAM107A, FAM167A, FAM3C, FANCI, FAS, FBXL4, FBXO34, FBXO42, FBXO45, FCGR1A, FEM1A, FFAR4, FGF11, FGF7, FGL2, FHIT, FIZ1, FKBP5, FLNC, FOSL2, FOXO3, FOXP1, FRY, FURIN, FUT4, GADD45G, GASK1A, GATA2, GATA3, GBP3, GDNF, GEMIN5, GLP1R, GLUL, GMEB1, GPAT4, GPD1L, GPM6A, GPSM2, GRAMD2A, GREM2, GRN, HAP1, HCAR2, HEATR6, HELZ2, HERC6, HERPUD1, HES1, HEY1, HHEX, HIF3A, HK2, HLX, HOXA5, HSH2D, IARS1, IER3, IFI35, IFI44, IFIH1, IFITM3, IGIP, IL18BP, IL1RN, INTS6, IQCE, IRF2, IRF2BPL, IRF7, IRF9, ISG15, ISG20, ITGA5, JADE2, JDP2, KAZALD1, KCNJ2, KCTD17, KCTD7, KDM5C, KIRREL1, KLF10, KLF13, KLF15, KLF2, KLF7, KLF9, KSR1, LAP3, LARP1, LFNG, LGALS3BP, LGALS9, LIMK1, LNX2, LPIN2, LRIG3, LRRC20, LY6E, MAP2K1, MAP3K5, MAP3K6, MAPK12, MAPK7, MARK1, MBD1, MCF2L, MED15, MEIS1, MEOX2, MISP3, MITD1, MKNK2, MLH3, MLXIP, MMP11, MOV10, MPZ, MSL3B, MTERF2, MUC1, MUC20, MUC4, MXD4, MYC, MYCT1, MYD88, NAA25, NADK2, NAMPT, NELFA, NEMP2, NHLRC1, NMI, NMRK1, NOCT, NPLOC4, NQO2, NR4A1, NR4A2, NR5A2, NRARP, NT5E, NUFIP1, NUP98, OAS2, OAS3, OASL, OGFR, OPA3, ORAI2, OSBPL11, OSMR, OSR1, P2RX6, PAQR8, PARP10, PARP11, PARP12, PARP14, PARP16, PARP9, PDE3B, PDE9A, PDLIM5, PER2, PEX11A, PFKFB3, PHC2, PHF3, PHRF1, PIK3C2B, PIK3R5, PIM1, PITPNM3, PIWIL4, PLAUR, PLEKHA4, PLEKHF1, PLEKHG2, PLEKHM2, PLK2, PML, PNP, PNPLA2, PNPT1, POLRMT, PPA1, PPFIBP2, PPP1R16B, PPP1R18, PPRC1, PRR15L, PRR3, PRR5L, PSMB10, PSME1, PTCH1, PTGER4, PTGS2, PTPDC1, PTPN1, PTX3, PXK, QRICH1, R3HCC1L, RANBP3, RAPGEF3, RARA, RASL11B, RASSF2, RASSF3, RBMS2, RCSD1, RELN, RESF1, RGCC, RGS11, RGS2, RGS3, RHOV, RHPN2, RIDA, RIGI, RIPK1, RLF, RNF114, RNF144B, RNF213, RNF216, RNF24, RNF31, RTP4, S1PR1, SAFB, SAMD4B, SAMD5, SAMHD1, SCGB1C1, SCRN2, SDC3, SEC14L1, SEC24C, SEMA7A, SERTAD2, SF3A2, SF3B3, SGMS1, SH2D3C, SH3RF2, SHISA5, SHROOM1, SIGLEC1, SIK1, SIRT5, SIX4, SLA, SLC10A6, SLC22A17, SLC25A22, SLC25A25, SLC25A28, SLC35D2, SLC35E3, SLC38A6, SLC39A14, SLFN12, SLFN5, SMAD9, SMG7, SMTN, SNAI1, SNRK, SNX18, SOCS3, SORBS3, SOX11, SP100, SPATS2L, SPHK1, SPSB1, SPTSSA, SRCIN1, SRPRA, SSH1, ST14, STARD3, STAT2, STAT3, STAT4, STING1, STK4, STK40, STON1, SUSD6, SYK, SYVN1, SZRD1, TAL1, TAPBP, TAPBPL, TARS1, TATDN3, TBC1D10A, TBC1D30, TBK1, TCIM, TCIRG1, TDRD7, TENT5B, THEMIS2, TIMM23, TIMP1, TLE6, TLR9, TMC7, TMEM120A, TMEM50B, TMPRSS2, TNFRSF12A, TOB1, TOR1AIP1, TOR1AIP2, TOR3A, TPCN2, TRAFD1, TRARG1, TREML2, TREX1, TRIB2, TRIM14, TRIM26, TRIOBP, TSC22D1, TSPYL4, TTPAL, TTYH1, UBA7, UBAP2, UBAP2L, UBE2L6, URGCP, USP10, USP18, USP54, VARS1, VCAN, VSIG10, WBP11, WHAMM, WNT7A, XAF1, XKR6, XPO6, ZBP1, ZBTB1, ZC3H3, ZC3H4, ZC3H6, ZC3HAV1, ZCCHC2, ZDHHC14, ZDHHC5, ZFP36L1, ZFP64, ZHX3, ZNFX1, ZSWIM6

Column: Table_8.xlsx-6_dpi-geneName
Genes (453): ABCF1, ABTB2, ACIN1, ACKR2, ACTN1, ACTN4, ADAMTS1, ADAMTS15, ADAMTSL2, ADAP2, ADARB1, ADRA1A, AEN, AGTR1, AHDC1, AHR, AKAP7, ALG6, AMMECR1L, AMOTL2, ANAPC13, ANGPT2, ANGPTL4, ANKRD11, AP3D1, AP3M1, AP5B1, ARFGAP1, ARFGAP2, ARHGAP23, ARL4D, ARL5B, ASB3, ATF2, ATF3, ATP1A1, ATP7B, AXIN1, AXIN2, B4GALT4, BAIAP2, BANP, BCAP29, BCAR3, BCL2L1, BCLAF3, BET1, BNIP3L, BOP1, BRD4, BTG1, BTG2, BTG3, BYSL, C1GALT1C1, CAMTA2, CAPN15, CARM1, CASKIN2, CASP3, CASS4, CBX4, CCL3, CCL5, CCN1, CCNG2, CCNL1, CCNT1, CD36, CD47, CDC42EP3, CDC42EP4, CDKN1A, CDKN1B, CDON, CEPT1, CHERP, CHIC1, CHST8, CISH, CLEC2D, CLK1, CLK2, CNKSR3, CNR1, COQ10B, CORO1C, CPSF1, CREB3L4, CREBBP, CREBRF, CRTC2, CSK, CSNK1D, CSRNP2, CTDP1, CTSO, CTTNBP2NL, CWF19L2, CXCL1, CXCL5, CXXC1, CYB561, CYTH1, DACT1, DAPK3, DBNL, DCTN1, DDX27, DDX54, DEK, DGKQ, DIP2C, DIXDC1, DLGAP4, DLST, DNAJA3, DNAJB14, DNAJB4, DNASE1L2, DOLK, DPY19L4, DPYSL2, DRAM2, DTX2, DUSP16, DUSP5, DYNC1H1, E4F1, EFNB1, EGR3, EHF, EIF4A2, EIF4ENIF1, EP400, EPRS1, ERCC5, EVA1C, FAM107A, FAM167A, FBXO32, FBXO33, FEM1A, FEM1C, FGF7, FKBP5, FOSL2, FOXO3, FOXP1, FOXP4, FPGT, G0S2, GAK, GATA2, GATA3, GATA5, GATA6, GATAD2A, GDNF, GEMIN5, GGPS1, GINM1, GLP1R, GLUL, GNG5, GPAT4, GPATCH11, GPBP1L1, GPM6A, GPR157, GPS2, GRAMD2A, GTF2A1, GTF3C3, H2AC25, HAS1, HCAR2, HEATR6, HERPUD1, HES1, HEY1, HHEX, HIC1, HIRA, HLX, HNMT, HOXA5, HSF2, HSPA1A, HSPA1B, IER3, IER3IP1, IGIP, ILRUN, INSIG1, INSR, INTS15, INTS3, IPO13, JADE2, JDP2, KANTR, KAT2B, KCNE4, KCNJ2, KCNK13, KCNS3, KDM5C, KIRREL1, KLC2, KLF10, KLF13, KLF15, KLF2, KLF4, KLF6, KLF7, KLF9, KLHL25, KRCC1, KSR1, LACTB2, LAPTM4A, LFNG, LIMK1, LIMS2, LNX2, LPAR3, LPAR6, LPIN2, LRIF1, LRIG3, LRRC47, LSM4, LYSMD3, LZTFL1, MAP3K1, MAP3K6, MAP9, MARF1, MARK4, MBD1, MBD4, MED12, MEOX2, METTL21A, MICU2, MOB4, MPP3, MRPL50, MRPL53, MSL3B, MYBBP1A, MYC, MYCT1, MYH14, MYH9, MYLIP, MYO19, NACC1, NADK2, NAT2, NECAP1, NELFA, NEMP2, NFKBIZ, NHLRC1, NMT2, NOL10, NOVA2, NPLOC4, NQO2, NR3C1, NR4A1, NR4A2, NRARP, NRP2, NSUN5, NUCKS1, NUDCD3, NUP188, NUP98, OGN, OSR1, P2RY10, PCNP, PELP1, PER2, PFKFB3, PFKFB4, PHC2, PHF12, PHLDA1, PHRF1, PIK3R5, PITPNM1, PLK2, PLSCR1, PLSCR4, PNRC1, POLG, POLR3E, POLRMT, PPAN, PPM1K, PPP1R13B, PPP2R3C, PPP6C, PPP6R1, PPRC1, PRF1, PRKAA2, PRKD2, PRR15L, PRR5L, PRX, PTCH1, PTCH2, PTGER2, PTGER4, PTGS2, PTPN21, PTPN23, PTPRB, PXK, RAB2B, RABGAP1L, RAD17, RAMAC, RAPGEF1, RAPGEF3, RARA, RASL11B, RASSF2, RBM18, RBMS2, RC3H1, REL, RGCC, RGS16, RGS2, RIN3, RIPK2, RLIM, RND3, RNF144B, RNF216, RNF31, RNF40, RRAD, RSRC2, RUNX1T1, S1PR1, SAFB, SAMD4B, SAMD5, SAMD8, SCAF1, SCOC, SCRIB, SEC14L1, SELENOP, SELENOT, SEMA6B, SEMA7A, SEPTIN10, SERP1, SERTAD2, SERTAD3, SESN3, SF1, SF3A1, SFXN2, SGMS1, SGSM3, SH2D3C, SIK1, SIRT1, SLC16A9, SLC25A25, SLC25A32, SLC35E4, SLC35G1, SLC35G2, SLC38A6, SLX4, SMG5, SMIM15, SNRK, SNX18, SORBS3, SOX11, SP1, SPRY1, SPRY4, SPRYD3, SPTSSA, SPTY2D1, ST3GAL4, STAG1, STK17B, STK4, SYK, SYPL1, SYVN1, TBC1D10A, TENT5A, TENT5B, TET1, TGIF1, TIFA, TIPARP, TLN1, TMED2, TMEM161B, TNF, TNFRSF19, TNFRSF21, TNFSF9, TOB1, TPCN2, TPD52, TRAPPC10, TRARG1, TRIM2, TRIM23, TRMT10C, UBA1, UBAP2, UBAP2L, UBE2B, UBE2G2, UBE4A, UNC5C, UPF1, USP10, USP54, VARS1, WDR1, WDR18, WDR4, WDR81, WIZ, YOD1, YPEL2, ZC2HC1A, ZC3H12A, ZC3H18, ZC3H3, ZCCHC4, ZFAND6, ZFP36L1, ZNF319
